Paper: PMC13584121
Source: Rummagene, which extracts columns of genes from supplementary tables. Genes are given as human symbols even where the study used another organism, and not in the table's order.

Column: BLOODA_ADV-2026-020500-mmc1.pdf-0-ECM_production
Genes (6): CCL19, ELN, IFIT1, IGF1, SFRP1, TNXB

Column: BLOODA_ADV-2026-020500-mmc1.pdf-0-Fibrosis_remodelling
Genes (6): COL11A1, FAP, INHBA, LOX, MMP14, PDGFRA

Column: BLOODA_ADV-2026-020500-mmc1.pdf-0-Perivascular
Genes (6): CD36, COL18A1, EPAS1, MCAM, NES, PDGFRB

Column: BLOODA_ADV-2026-020500-mmc1.pdf-0-Angiogenic
Genes (6): ANGPT2, KDR, MCAM, NOTCH3, PECAM1, ROBO4
